Gene lists read by software from the paper's tables and supplementary files (Rummagene). Names were converted to human gene symbols, whatever the organism studied; row order is not kept.

Genes (10): SFRP1, VIPR2, SOX17, HOXA9, PCDH17, ITGA5, CD34, HBP1, ZNF154, HOXD13
Column: 13148_2017_432_MOESM1_ESM.docx-0-UCSC_REFGENE_NAME
Caption: annotated using gene set enrichment analysis. Among 46 candidate GO terms (Bonferroni P < **1**)  Differentially methylated regions (DMRs). (DOCX 14 kb)

Paper: PMC5738682
